Paper: PMC8290418
Source: Rummagene, which extracts columns of genes from supplementary tables. Genes are given as human symbols even where the study used another organism, and not in the table's order.

Column: Data_Sheet_1.docx-2-Gene_Symbol
Caption: prognostic markers. Information on all the samples used in this study is given in **Supplementary Table 1**  Click here for additional data file
Genes (6): DUSP1, FAS, PMAIP1, PPP1R15A, PPP4C, TXNIP
